Paper: PMC9597110
Gene lists read by software from the paper's tables and supplementary files (Rummagene). Names were converted to human gene symbols, whatever the organism studied; row order is not kept.

Column: main.nxml--Gene
Caption: the gene expression were normalized to GAPDH. All RT-qPCR primer pairs are listed in **Table 3**  Primers sequences of target genes selected for analysis by real-timeTNF-αIL-1βIL-1αIL-6IL-10SODGCLCGCLMHO-1NQO-1β-Actin
Genes (6): GCLC GCLM HMOX1 IL10 IL6 SOD1
